Paper: PMC4610971
Gene lists read by software from the paper's tables and supplementary files (Rummagene). Names were converted to human gene symbols, whatever the organism studied; row order is not kept.

Column: main.nxml--Target_genes
Caption: Among the miRNAs that mediate SSc pathogenesis via different signaling pathways (**Table 1**)  miRNA expression in systemic sclerosisCOL1A1, COL3A1COL1A1COL1A1, COL1A2SMAD7SMAD3SMAD4ITGB3ITGAVLaminin genes and integrin genesPLAUDNMT1PDGFRBCOL1A2MMP1PPARG
Genes (12): ITGAV PDGFRB SMAD4 COL1A1 SMAD7 SMAD3 PPARG ITGB3 MMP1 DNMT1 COL1A2 PLAU
